Source: Rummagene, which extracts columns of genes from supplementary tables. Genes are given as human symbols even where the study used another organism, and not in the table's order.

Genes (365): ABCC1, ABHD12, ACADSB, ACO1, ACOT1, ACSF2, ACSL3, ACSL4, ACVR1B, AEBP2, AGPAT3, AGPS, AHCY, AIFM2, AKR1C1, AKR1C2, AKR1C3, ALB, ALDH3A2, ALOX12, ALOX12B, ALOX15, ALOX15B, ALOX5, ALOXE3, AMN, ANGPTL7, ANO6, AQP3, AQP5, AQP8, AR, ARF6, ARRDC3, ASNS, ATF2, ATF3, ATF4, ATG13, ATG16L1, ATG3, ATG4D, ATG5, ATG7, ATM, ATP5MC3, ATP6V1G2, ATP7A, ATP7B, AURKA, BACH1, BAP1, BCAT2, BECN1, BID, BMAL1, BNIP3, BRD2, BRD3, BRD4, BRD7, BRDT, BRPF1, CA9, CAPG, CARS1, CAV1, CBS, CD44, CD82, CDCA3, CDH1, CDKN1A, CDKN2A, CDO1, CEBPG, CGAS, CHAC1, CHMP5, CHMP6, CHP1, CISD1, CISD2, CP, CS, CTSB, CXCL2, CYB5R1, CYBB, CYP4F8, DAZAP1, DBT, DCAF7, DDIT3, DDIT4, DECR1, DLAT, DLD, DLST, DNAJB6, DPP4, DRD4, DRD5, DUOX1, DUOX2, DUSP1, EGFR, EGLN2, EIF2AK4, EIF2S1, ELAVL1, ELOVL5, EMC2, ENPP2, EPAS1, FADS1, FADS2, FANCD2, FAR1, FBXW7, FDX1, FH, FLT3, FNDC5, FTH1, FTL, FTMT, FXN, FZD7, G6PD, GABARAPL1, GABARAPL2, GABPB1, GCH1, GCLC, GCSH, GDF15, GLRX5, GLS2, GOT1, GPAT4, GPT2, GPX2, GPX4, GRIA3, GSK3B, HAMP, HAVCR1, HBA1, HCAR1, HDDC3, HELLS, HERPUD1, HIC1, HIF1A, HILPDA, HMGB1, HMOX1, HNF4A, HRAS, HSD17B11, HSF1, HSPA5, HSPB1, IDH1, IDH2, IFNG, IL1B, IL33, IL6, INTS2, IREB2, ISCU, JDP2, JUN, KDM3B, KEAP1, KLHL24, KRAS, LAMP2, LCE2C, LIG3, LIPT1, LIPT2, LONP1, LPCAT3, LPIN1, LRRFIP1, LURAP1L, LYRM1, MAFG, MAP1LC3A, MAP3K11, MAP3K5, MAPK1, MAPK14, MAPK3, MAPK8, MAPK9, MDM2, MDM4, MFN2, MIOX, MLLT1, MMD, MMP13, MT1G, MT3, MTCH1, MTDH, MTF1, MTOR, MUC1, MYB, NCF2, NCOA3, NCOA4, NEDD4, NEDD4L, NF2, NFE2L2, NFS1, NGB, NNMT, NOS2, NOX1, NOX3, NOX4, NOX5, NQO1, NR1D1, NR1D2, NR4A1, NR5A2, NRAS, NT5DC2, OSBPL9, OTUB1, OXSR1, P4HB, PANX1, PANX2, PARK7, PCK2, PDHA1, PDHB, PEBP1, PEX10, PEX12, PEX2, PEX3, PEX6, PGD, PHF21A, PHKG2, PIK3CA, PIR, PLA2G6, PLIN2, PLIN4, PML, POM121L12, POR, PPARA, PPP1R13L, PRDX1, PRDX6, PRKAA1, PRKAA2, PRKCA, PROM2, PSAT1, PTEN, PTGS2, RB1, RELA, RGS4, RIPK1, RPL8, RPTOR, RRM2, SAT1, SCD, SCP2, SELENOI, SELENOS, SESN2, SETD1B, SIAH2, SIRT1, SIRT3, SLC11A2, SLC16A1, SLC1A4, SLC1A5, SLC25A28, SLC2A1, SLC2A12, SLC2A14, SLC2A3, SLC2A6, SLC2A8, SLC31A1, SLC38A1, SLC39A14, SLC3A2, SLC40A1, SLC7A11, SLC7A5, SMAD7, SNCA, SNX4, SOCS1, SP1, SQSTM1, SRC, SREBF1, SREBF2, SRXN1, STAT3, STEAP3, STING1, STK11, STMN1, SUV39H1, TBK1, TF, TFAM, TFAP2A, TFAP2C, TFR2, TFRC, TGFB1, TGFBR1, TIMM9, TLR4, TMBIM4, TNFAIP3, TP53, TP63, TRIB3, TSC1, TSC22D3, TTPA, TUBE1, TXNIP, TXNRD1, UBC, ULK1, ULK2, USP7, VDAC2, VDR, VEGFA, VLDLR, WIPI1, WIPI2, WWTR1, XBP1, YWHAE, YY1AP1, ZEB1, ZFP36, ZFP69B, ZNF419
Column: Table_1.xls-Table_S2-Unnamed_1
Caption: acquire the LUAD RNA expression profile in addition to the accompanying comprehensive clinical annotations. **Supplementary Table S1**  Click here for additional data file

Genes (17): ATF2, ATP7A, ATP7B, DLAT, DLD, DLST, FDX1, GCSH, HPRT1, LIAS, LIPT1, LIPT2, PDHA1, PDHB, PTEN, SLC31A1, TFAM
Column: Table_1.xls-Table_S3-Table_S3_Primers_for_RT-PCR
Caption: acquire the LUAD RNA expression profile in addition to the accompanying comprehensive clinical annotations. **Supplementary Table S1**  Click here for additional data file

Genes (105): ANLN, ASPM, ATAD2, AURKA, BIRC5, BMAL2, BUB1, BUB1B, CCNA2, CCNB1, CCNB2, CDC20, CDC45, CDC6, CDCA2, CDCA3, CDCA5, CDCA8, CDK1, CDKN3, CENPE, CENPF, CENPM, CENPN, CENPU, CENPW, CEP55, CHEK1, CKAP2L, CTSV, DEPDC1, DEPDC1B, DLGAP5, ECT2, ERCC6L, ESPL1, EXO1, FANCI, FOXM1, GCLC, GGH, GINS1, HJURP, IGF2BP3, KIF11, KIF14, KIF15, KIF18B, KIF20A, KIF23, KIF2C, KIF4A, KIFC1, LMNB1, LMNB2, LY6K, LYPD3, MAD2L1, MCM10, MCM2, MCM4, MELK, MKI67, MTHFD2, MYBL2, NCAPD2, NCAPG, NCAPG2, NCAPH, NDC80, NEIL3, NEK2, NUF2, NUSAP1, OIP5, PBK, PFN2, PLK4, PRC1, PSAT1, PTTG1, RACGAP1, RAD51AP1, RFC4, RRM2, SACK1D, SCGB1A1, SCGB3A1, SKA1, SLC7A11, SLC7A5, SPAG5, SPC25, TACC3, TK1, TOP2A, TPX2, TRIP13, TTK, TXNRD1, TYMS, UBE2C, UBE2T, WDHD1, ZWINT
Column: Table_1.xls-Table_S4-Table_S5_Cuproptosis_ferroptosis_-related_genes_with_prognostic_significance
Caption: acquire the LUAD RNA expression profile in addition to the accompanying comprehensive clinical annotations. **Supplementary Table S1**  Click here for additional data file

Paper: PMC9887127
